Paper: PMC13650030 (part 2 of 2)
Gene lists read by software from the paper's tables and supplementary files (Rummagene). Names were converted to human gene symbols, whatever the organism studied; row order is not kept.

Column: ADVS-9999-e78208-s001.xlsx-Supplementary_Data_3-Unnamed_19
Genes (14): MOB1B, SMURF1, PIK3CG, EPN2, IRAK4, MTOR, CYLD, COPS5, WNT5A, MAP4K3, BCL2L11, SOS1, FGFR3, ERBB4

Column: ADVS-9999-e78208-s001.xlsx-Supplementary_Data_3-Unnamed_20
Genes (14): RPS6KA4, KAT2B, PLA2G4F, HMOX1, RAF1, PDGFRB, TJP2, TSC2, XIAP, GNAZ, JAG1, WNT5B, CCND2, SUMO1

Column: ADVS-9999-e78208-s001.xlsx-Supplementary_Data_3-Unnamed_21
Genes (13): SOS1, BCL6, CNTN1, RIPK1, HNF4A, CSNK1E, SMAD1, GNG7, MIB2, GNG4, IKBKG, RAPGEF2, FZD7

Column: ADVS-9999-e78208-s001.xlsx-Supplementary_Data_3-Unnamed_22
Genes (13): RIPK2, BCL2L11, LDHA, CDKN1B, CHUK, TSC1, PLA2G4B, KIF7, DVL3, HRAS, ATF4, CLIP3, IRS2

Column: ADVS-9999-e78208-s001.xlsx-Supplementary_Data_3-Unnamed_23
Genes (13): IGFBP4, PIK3CB, TAB1, SHC4, PTCH1, SKP2, BHLHE40, PLA2G4E, PDPK1, COL6A3, HNF4A, SGK1, AKT2

Column: ADVS-9999-e78208-s001.xlsx-Supplementary_Data_3-Unnamed_24
Genes (13): RUNX2, WNT7A, CITED2, PPARG, PPAT, PAK2, CAV1, LYN, G6PC1, EIF4A1, BOC, SOD2, DUSP4

Column: ADVS-9999-e78208-s001.xlsx-Supplementary_Data_3-Unnamed_25
Genes (13): BIRC2, CSNK2A2, PIK3R2, FGF2, SUMO2, CSNK1G2, TGFBR1, RIPK1, PRKACB, IFNA10, FZD1, SMAD3, RAN

Column: ADVS-9999-e78208-s001.xlsx-Supplementary_Data_3-Unnamed_26
Genes (13): NCOR2, IKBKB, MYD88, LRP2, AKT1, CTNNB1, GSK3B, PRKACB, FZD8, SLC2A4, ITGA1, FGF14, MAPK12

Column: ADVS-9999-e78208-s001.xlsx-Supplementary_Data_3-Unnamed_27
Genes (13): PKN1, FOS, INVS, PIK3CD, ZFAND5, CCND1, LRP6, SMARCA2, SYK, MAP2K1, MYC, NCOA1, TBK1

Column: ADVS-9999-e78208-s001.xlsx-Supplementary_Data_3-Unnamed_28
Genes (13): FOS, WNT2, SPPL2B, BRAF, ACACA, RAF1, CSNK1G3, GRB2, GADD45A, EPN3, ATP6AP2, SOS2, MAP3K8

Column: ADVS-9999-e78208-s001.xlsx-Supplementary_Data_3-Unnamed_29
Genes (13): WNT9B, JAG2, AKT1, CP, SMAD5, FOXO4, RELA, TAB2, WNT7B, CCNE2, IL1A, BTK, ARRB1

Column: ADVS-9999-e78208-s001.xlsx-Supplementary_Data_3-Unnamed_30
Genes (13): FOS, MAP2K7, MAX, CRTC2, SUMO3, CALM1, RBL2, BCL2, PORCN, BHLHE41, CNTN6, COX4I1, GPC1

Column: ADVS-9999-e78208-s001.xlsx-Supplementary_Data_3-Unnamed_31
Genes (13): IKBKB, FZD9, FGFR1, TRAF3, GRK2, ITGB2, BIRC3, FBXO32, HNF4G, PLA2G12B, PFKFB3, NFKB2, COX7C

Column: ADVS-9999-e78208-s001.xlsx-Supplementary_Data_3-Unnamed_32
Genes (12): FLT1, GNA11, NOS2, ARRB2, RNF31, GAB2, AKT3, RPS6KA1, RELA, RHOA, PIK3C2A, PDGFB

Column: ADVS-9999-e78208-s001.xlsx-Supplementary_Data_3-Unnamed_33
Genes (12): RYK, AKT1S1, SOS2, GNB1, HHIP, SLC2A3, RPS27A, RASA4B, RUNX3, NFKB1, ACVRL1, PPP5C

Column: ADVS-9999-e78208-s001.xlsx-Supplementary_Data_3-Unnamed_34
Genes (12): UBE2D1, GRK3, PLA2G4E, CSNK2B, MAPK8, LPAR6, GNG5, WNT3A, TSC2, PDK1, MAPK13, TF

Column: ADVS-9999-e78208-s001.xlsx-Supplementary_Data_3-Unnamed_35
Genes (12): TFRC, SUMO4, PRKCA, NKAP, FGFR2, LEP, PTPN7, PDPK1, TAB3, COL4A1, DHH, WNT8A

Column: ADVS-9999-e78208-s001.xlsx-Supplementary_Data_3-Unnamed_36
Genes (12): NDRG1, CCND1, SMPD1, ECSIT, SHC2, TMED5, CSF3R, SHH, RASGRF2, EIF4G1, ARAF, PFKFB1

Column: ADVS-9999-e78208-s001.xlsx-Supplementary_Data_3-Unnamed_37
Genes (12): SMAD9, SOS2, GNG10, PPM1A, CLTC, EIF4B, RORA, MAP3K14, GPR161, TNFAIP3, MAPK8, RPS6KA5

Column: ADVS-9999-e78208-s001.xlsx-Supplementary_Data_3-Unnamed_38
Genes (12): APC, RSPO1, DLL1, OTUD7B, HTR7, NFKBIA, TNFRSF1A, CREB1, CDON, HK1, PRKACG, FGF6

Column: ADVS-9999-e78208-s001.xlsx-Supplementary_Data_3-Unnamed_39
Genes (12): DLK1, MAPK1, FZD1, MET, SMARCAL1, JUN, JUNB, CACNB1, UBA52, WNT16, SMURF2, FGFR4

Column: ADVS-9999-e78208-s001.xlsx-Supplementary_Data_3-Unnamed_40
Genes (11): RELB, UBE2D2, IKBKG, TANK, WNT2B, PAK3, GAS1, WNT8B, EIF4E1B, HLTF, ETS1

Column: ADVS-9999-e78208-s001.xlsx-Supplementary_Data_3-Unnamed_41
Genes (12): GATA2, VPS29, PLA2G1B, SUFU, TGFBR2, MTOR, GBP2, ACACB, SMPD3, WNT10A, MAP3K14, GNG10

Column: ADVS-9999-e78208-s001.xlsx-Supplementary_Data_3-Unnamed_42
Genes (12): NFKB1, MAPK9, FBXL17, CXCR4, AKT2, PRKACG, CDC25B, TACC3, PPP2CA, NFKBIB, HGF, GPC2

Column: ADVS-9999-e78208-s001.xlsx-Supplementary_Data_3-Unnamed_43
Genes (11): TRAF2, MAPK6, AKT1, COX4I2, CTHRC1, NLK, FGFR2, CREB1, MAP2K2, IKBKB, CACNA1C

Column: ADVS-9999-e78208-s001.xlsx-Supplementary_Data_3-Unnamed_44
Genes (11): NPM1, IRS1, SAP30, MAP2K1, TRAF1, KDR, MAP3K8, RALA, WNT4, COX8A, MAP3K7

Column: ADVS-9999-e78208-s001.xlsx-Supplementary_Data_3-Unnamed_45
Genes (11): GBP1, SMAD4, UBB, ENG, GNA12, BCL2L1, WNT9A, IRS1, CLTCL1, ITGB5, DUSP6

Column: ADVS-9999-e78208-s001.xlsx-Supplementary_Data_3-Unnamed_46
Genes (11): FGF3, ESR1, TBC1D7, GNB2, SHOC2, UBE2D3, TNF, VPS35, LAMA4, NCOA2, DLL3

Column: ADVS-9999-e78208-s001.xlsx-Supplementary_Data_3-Unnamed_47
Genes (11): RAC1, DNER, FGFR1, CA9, PIK3R3, NGFR, MAPK7, JUN, MAPK10, ADAM17, GNG7

Column: ADVS-9999-e78208-s001.xlsx-Supplementary_Data_3-Unnamed_48
Genes (11): REL, EIF4E, WIF1, PKM, MAPK8IP2, LIPE, PIK3CA, TBK1, CDC42, MAP2K3, IKBKE

Column: ADVS-9999-e78208-s001.xlsx-Supplementary_Data_3-Unnamed_49
Genes (11): POFUT1, WNT6, TRADD, GBP5, RASA4, IKBKB, FURIN, PFKFB2, PPP2R1B, NR4A1, TGFBR3

Column: ADVS-9999-e78208-s001.xlsx-Supplementary_Data_3-Unnamed_50
Genes (11): IL1B, RPS6KB1, PGM1, CTNNB1, AXIN1, EP300, RASGRP1, MAPK1, TNFRSF1A, USP4, PPM1B

Column: ADVS-9999-e78208-s001.xlsx-Supplementary_Data_3-Unnamed_51
Genes (11): FZD2, WLS, CSF1R, SMAD1, PRKAG1, EDN1, UBC, MEF2C, MAPK3, AKT2, PTK2

Column: ADVS-9999-e78208-s001.xlsx-Supplementary_Data_3-Unnamed_52
Genes (11): SPEN, NGF, SRC, MAP3K14, WNT3A, FZD3, UBE2L3, FGFR4, HDAC7, MAP2K2, SPP1

Column: ADVS-9999-e78208-s001.xlsx-Supplementary_Data_3-Unnamed_53
Genes (11): RASGRP3, GBP6, SMAD2, JUN, BAG4, WNT10B, VEGFA, PDGFRB, PICALM, NT5E, SMARCA4

Column: ADVS-9999-e78208-s001.xlsx-Supplementary_Data_3-Unnamed_54
Genes (11): LBP, WNT10B, ADRA1A, ESR2, RELA, SLC2A1, PRKACA, DLL4, GPC3, FGF18, GNG11

Column: ADVS-9999-e78208-s001.xlsx-Supplementary_Data_3-Unnamed_55
Genes (11): IGF1R, MFAP5, MAPK11, MAPK12, JUND, FGFR3, AKT3, LEP, RIPK1, FZD2, SGK2

Column: ADVS-9999-e78208-s001.xlsx-Supplementary_Data_3-Unnamed_56
Genes (10): SNX3, FLT4, PTPRR, SHARPIN, COX5A, AFDN, RUNX1, NFKB1, COL9A1, TERT

Column: ADVS-9999-e78208-s001.xlsx-Supplementary_Data_3-Unnamed_57
Genes (10): ENG, RAF1, COL6A5, COX8C, FBXW7, EPO, MADD, PLCE1, FZD6, CACNG8

Column: ADVS-9999-e78208-s001.xlsx-Supplementary_Data_3-Unnamed_58
Genes (10): ULK1, GNA13, RHEB, TAF6L, PLA2G2A, SRF, IFNA13, ARNT, CSNK1A1, ROCK1

Column: ADVS-9999-e78208-s001.xlsx-Supplementary_Data_3-Unnamed_59
Genes (10): EXOC2, PXN, MYB, WNT11, SQSTM1, TP53, GNB3, SMAD3, VEGFA, AKT3

Column: ADVS-9999-e78208-s001.xlsx-Supplementary_Data_3-Unnamed_60
Genes (10): MAP3K5, PAK5, MAPK3, PKN2, MAF1, GNG8, HDAC1, ID2, LRP6, CACNB2

Column: ADVS-9999-e78208-s001.xlsx-Supplementary_Data_3-Unnamed_61
Genes (10): MAPKAPK5, BRCA1, DDIT4, STRADA, SMAD3, OPTN, PGK1, RALB, VPS26A, DNM1

Column: ADVS-9999-e78208-s001.xlsx-Supplementary_Data_3-Unnamed_62
Genes (10): FOSB, AXIN2, CASP8, G6PC3, ADAM17, RRAS, PFKFB3, SP1, FZD10, MAP3K6

Column: ADVS-9999-e78208-s001.xlsx-Supplementary_Data_3-Unnamed_63
Genes (10): CALM2, IKBKE, PPM1G, CSNK1E, MAX, HK2, EPAS1, FZD3, FGF19, NTN1

Column: ADVS-9999-e78208-s001.xlsx-Supplementary_Data_3-Unnamed_64
Genes (9): SPPL2A, WNT4, IKBKG, NFKB2, PRKAG2, RASGRP1, RUNX2, LIPE, MCL1

Column: ADVS-9999-e78208-s001.xlsx-Supplementary_Data_3-Unnamed_65
Genes (9): MAP3K1, ATF2, DAXX, PIK3C2B, SNW1, WNT11, STK11, TFF3, CALML6

Column: ADVS-9999-e78208-s001.xlsx-Supplementary_Data_3-Unnamed_66
Genes (8): RFFL, SMARCA5, IRS4, KAT2A, RRAS2, ROCK2, GPC5, DUSP7

Column: ADVS-9999-e78208-s001.xlsx-Supplementary_Data_3-Unnamed_67
Genes (8): FGFR4, PLA2G2D, FGF4, HIF1A, RBCK1, ADRA1B, CDKN1A, MTOR

Column: ADVS-9999-e78208-s001.xlsx-Supplementary_Data_3-Unnamed_68
Genes (8): FGFR3, HDAC2, ARID1A, MAPK1, KRAS, IKBKG, GNGT1, COL4A2

Column: ADVS-9999-e78208-s001.xlsx-Supplementary_Data_3-Unnamed_69
Genes (8): MAP3K7, DNM2, SMURF1, PLA2G4F, CSH1, ARAF, IKBKB, COX5B

Column: ADVS-9999-e78208-s001.xlsx-Supplementary_Data_3-Unnamed_70
Genes (8): COX6B2, CFLAR, HRAS, FOXO4, EIF4E, PSEN1, FOXH1, DEPTOR

Column: ADVS-9999-e78208-s001.xlsx-Supplementary_Data_3-Unnamed_71
Genes (8): RPS6KB1, IL1R1, FGF7, GNA14, MEF2C, PLA1A, STAT1, THBS2

Column: ADVS-9999-e78208-s001.xlsx-Supplementary_Data_3-Unnamed_72
Genes (7): GNB4, PLA2G4A, MAP3K1, VEGFD, RUNX3, TRIM24, PIK3CB

Column: ADVS-9999-e78208-s001.xlsx-Supplementary_Data_3-Unnamed_73
Genes (7): EHMT1, NRAS, GNGT1, MAPK8, FGF20, PRKCA, TP53

Column: ADVS-9999-e78208-s001.xlsx-Supplementary_Data_3-Unnamed_74
Genes (7): MAP2K3, GNG11, NLK, CSNK1A1, PIK3C2B, MAML1, BAD

Column: ADVS-9999-e78208-s001.xlsx-Supplementary_Data_3-Unnamed_75
Genes (7): HRAS, KDM1A, SHC1, PFKFB4, PRKACB, FZD4, RALGDS

Column: ADVS-9999-e78208-s001.xlsx-Supplementary_Data_3-Unnamed_76
Genes (7): TRAF6, MAPK9, IL2, WNT5A, PPM1L, PLA2G2F, SIRT1

Column: ADVS-9999-e78208-s001.xlsx-Supplementary_Data_3-Unnamed_77
Genes (7): SMURF2, MAP4K2, PRKAG3, ITGA2, DNM3, CALM3, RSPO1

Column: ADVS-9999-e78208-s001.xlsx-Supplementary_Data_3-Unnamed_78
Genes (7): FOXO1, CACNG7, GPC6, PSEN2, TFR2, ITGB6, PLA2G4C

Column: ADVS-9999-e78208-s001.xlsx-Supplementary_Data_3-Unnamed_79
Genes (7): MYC, SMARCAD1, FGFRL1, RASGRP2, LAMA5, CTNNB1, BRAF

Column: ADVS-9999-e78208-s001.xlsx-Supplementary_Data_3-Unnamed_80
Genes (7): EGFR, ADRA1D, PIK3CD, PIK3R1, NOS3, RHOA, TRAF2

Column: ADVS-9999-e78208-s001.xlsx-Supplementary_Data_3-Unnamed_81
Genes (7): MAPK9, CFTR, PIK3CB, CACNB3, MRAS, EHMT2, BRAF

Column: ADVS-9999-e78208-s001.xlsx-Supplementary_Data_3-Unnamed_82
Genes (7): MAML2, MLST8, MKNK1, COX6A1, PIK3R3, ABL2, PPP2R2B

Column: ADVS-9999-e78208-s001.xlsx-Supplementary_Data_3-Unnamed_83
Genes (7): BCL6, GRB2, MAPK3, RPS6KB2, MAP3K13, CPT1A, GNGT2

Column: ADVS-9999-e78208-s001.xlsx-Supplementary_Data_3-Unnamed_84
Genes (7): CDC42, POLA1, GNA15, NUMB, RPTOR, FASLG, MAP3K7

Column: ADVS-9999-e78208-s001.xlsx-Supplementary_Data_3-Unnamed_85
Genes (7): RASGRP2, GNB5, NOTCH1, STK11, SMAD7, NF1, PRKAA1

Column: ADVS-9999-e78208-s001.xlsx-Supplementary_Data_3-Unnamed_86
Genes (7): CSNK1G1, VEGFB, FOXO3, PDGFRA, GNGT2, CRK, NCSTN

Column: ADVS-9999-e78208-s001.xlsx-Supplementary_Data_3-Unnamed_87
Genes (7): FGF17, FURIN, MYOD1, DUSP8, PLA2G5, FZD5, MAPK14

Column: ADVS-9999-e78208-s001.xlsx-Supplementary_Data_3-Unnamed_88
Genes (7): FGF5, PFKL, PRKCB, PIK3R1, WNT5B, CDC42, CDK2

Column: ADVS-9999-e78208-s001.xlsx-Supplementary_Data_3-Unnamed_89
Genes (7): FGFR2, PPP2CA, RSPO2, COL9A2, PTPN11, H3-3A, MAPK10

Column: ADVS-9999-e78208-s001.xlsx-Supplementary_Data_3-Unnamed_90
Genes (7): LGR4, RAP1A, GH1, PRKAR1A, RASGRP3, PIK3R1, MAML3

Column: ADVS-9999-e78208-s001.xlsx-Supplementary_Data_3-Unnamed_91
Genes (7): IFNA14, HSPA1A, SHC1, BEND6, SOS2, TFRC, MET

Column: ADVS-9999-e78208-s001.xlsx-Supplementary_Data_3-Unnamed_92
Genes (7): FASLG, MAP2K3, CALML3, PIK3CB, SMARCB1, THBS4, MYC

Column: ADVS-9999-e78208-s001.xlsx-Supplementary_Data_3-Unnamed_93
Genes (6): AR, NOTCH2, JMJD7-PLA2G4B, MAP3K4, MAPK3, ADRA2A

Column: ADVS-9999-e78208-s001.xlsx-Supplementary_Data_3-Unnamed_94
Genes (7): SYK, APH1A, FOSL1, RPTOR, NTF3, PAK4, CHRNA1

Column: ADVS-9999-e78208-s001.xlsx-Supplementary_Data_3-Unnamed_95
Genes (7): EPHA2, COX6A2, MAP3K20, EEF2, NFKB1, CD19, MFNG

Column: ADVS-9999-e78208-s001.xlsx-Supplementary_Data_3-Unnamed_96
Genes (7): PIK3CG, FOXO1, RASA3, RAC1, CPT1B, PRKAA2, PRKACG

Column: ADVS-9999-e78208-s001.xlsx-Supplementary_Data_3-Unnamed_97
Genes (6): GNAI1, H4C16, CSNK1D, LAT, MAPK10, RAB8A

Column: ADVS-9999-e78208-s001.xlsx-Supplementary_Data_3-Unnamed_98
Genes (6): RAC1, CDK8, GNG10, KSR2, FZD6, PELO

Column: ADVS-9999-e78208-s001.xlsx-Supplementary_Data_3-Unnamed_99
Genes (6): INSR, GYS1, CACNG6, WNT6, CTBP1, IRS2

Column: ADVS-9999-e78208-s001.xlsx-Supplementary_Data_3-Unnamed_100
Genes (6): CDKN1B, AP2A1, RSPO3, MLYCD, STK3, NFKB1

Column: ADVS-9999-e78208-s001.xlsx-Supplementary_Data_3-Unnamed_101
Genes (5): TRAF6, PFKM, COL4A4, LGR5, PDGFRB

Column: ADVS-9999-e78208-s001.xlsx-Supplementary_Data_3-Unnamed_102
Genes (5): CREB3L4, CACNB4, PPP2CB, IGF1R, PLCG1

Column: ADVS-9999-e78208-s001.xlsx-Supplementary_Data_3-Unnamed_103
Genes (5): PLA2G4C, PRKAR1B, PIK3CG, PRKCG, EIF4EBP1

Column: ADVS-9999-e78208-s001.xlsx-Supplementary_Data_3-Unnamed_104
Genes (5): RGL2, RPS6KA5, TSC1, MAPK1, FGF8

Column: ADVS-9999-e78208-s001.xlsx-Supplementary_Data_3-Unnamed_105
Genes (5): AKT1S1, SMARCC1, RAP1B, CACNG2, ITGA11

Column: ADVS-9999-e78208-s001.xlsx-Supplementary_Data_3-Unnamed_106
Genes (5): ADRA2B, FGF21, CRKL, RASAL3, LPIN1

Column: ADVS-9999-e78208-s001.xlsx-Supplementary_Data_3-Unnamed_107
Genes (5): PRKAB1, CHRNB1, PLA2G12A, DUSP9, GNGT1

Column: ADVS-9999-e78208-s001.xlsx-Supplementary_Data_3-Unnamed_108
Genes (5): COX6B1, CSNK1E, FGF6, SYNGAP1, HSP90AA1

Column: ADVS-9999-e78208-s001.xlsx-Supplementary_Data_3-Unnamed_109
Genes (5): IL2RA, FZD7, FGFR4, GNB5, CPT1C

Column: ADVS-9999-e78208-s001.xlsx-Supplementary_Data_3-Unnamed_110
Genes (5): GNAI2, FGF20, ITGA2B, ELK1, WNT7A

Column: ADVS-9999-e78208-s001.xlsx-Supplementary_Data_3-Unnamed_111
Genes (5): RSPO4, GNG11, RGL1, HSPA1B, ITGB7

Column: ADVS-9999-e78208-s001.xlsx-Supplementary_Data_3-Unnamed_112
Genes (5): GNB1, LGR6, LAMB1, ARAF, GYS2

Column: ADVS-9999-e78208-s001.xlsx-Supplementary_Data_3-Unnamed_113
Genes (5): NRAS, PLA2G4D, CAB39, MAP3K5, IGF2R

Column: ADVS-9999-e78208-s001.xlsx-Supplementary_Data_3-Unnamed_115
Genes (5): NGFR, AKT1, PPP2R2C, PRKAA1, PLA2G4A

Column: ADVS-9999-e78208-s001.xlsx-Supplementary_Data_3-Unnamed_116
Genes (5): PRKCA, GNG13, MTOR, PRKAR2A, GNG12

Column: ADVS-9999-e78208-s001.xlsx-Supplementary_Data_3-Unnamed_117
Genes (5): TSC2, RAF1, SHC3, MAPK13, SREBF2

Column: ADVS-9999-e78208-s001.xlsx-Supplementary_Data_3-Unnamed_118
Genes (5): SMARCC2, RAC2, TEK, MAPK1, PRKAB2

Column: ADVS-9999-e78208-s001.xlsx-Supplementary_Data_3-Unnamed_119
Genes (5): VEGFC, RELA, DVL1, RAB5A, ADRA2C

Column: ADVS-9999-e78208-s001.xlsx-Supplementary_Data_3-Unnamed_120
Genes (5): CKM, CREB3L1, RASA1, STK4, FZD8

Column: ADVS-9999-e78208-s001.xlsx-Supplementary_Data_3-Unnamed_121
Genes (5): COX6C, CDK4, CACNA1A, WNT7B, SOS1

Column: ADVS-9999-e78208-s001.xlsx-Supplementary_Data_3-Unnamed_122
Genes (5): IL1R2, COL9A3, SDC1, CPT2, BRAP

Column: ADVS-9999-e78208-s001.xlsx-Supplementary_Data_3-Unnamed_123
Genes (5): LAMTOR3, GNAI3, KSR1, GH2, EGFR

Column: ADVS-9999-e78208-s001.xlsx-Supplementary_Data_3-Unnamed_124
Genes (5): IFNA16, BUB1B-PAK6, INSR, CACNA2D2, GNG12

Column: ADVS-9999-e78208-s001.xlsx-Supplementary_Data_3-Unnamed_125
Genes (5): PIK3R2, TAB1, HMGCR, AKT1, NFKB1

Column: ADVS-9999-e78208-s001.xlsx-Supplementary_Data_3-Unnamed_126
Genes (5): FLT1, NOS2, G6PC2, MAPK14, AKT2

Column: ADVS-9999-e78208-s001.xlsx-Supplementary_Data_3-Unnamed_127
Genes (5): TGFA, MAPKAP1, EGF, GNB2, PIK3R1

Column: ADVS-9999-e78208-s001.xlsx-Supplementary_Data_3-Unnamed_128
Genes (5): RAB10, EIF4B, GRB2, FGF7, PRKAA2

Column: ADVS-9999-e78208-s001.xlsx-Supplementary_Data_3-Unnamed_129
Genes (5): PRKAR2B, CAB39, RRAS2, TBC1D1, KIT

Column: ADVS-9999-e78208-s001.xlsx-Supplementary_Data_3-Unnamed_130
Genes (5): DVL2, NRAS, NOS1, SMARCD1, FGF21

Column: ADVS-9999-e78208-s001.xlsx-Supplementary_Data_3-Unnamed_131
Genes (5): RAB2A, FZD9, CALML5, HSPA1L, AK1

Column: ADVS-9999-e78208-s001.xlsx-Supplementary_Data_3-Unnamed_132
Genes (5): FGF16, COX10, JUN, WNT8A, PLCG2

Column: ADVS-9999-e78208-s001.xlsx-Supplementary_Data_3-Unnamed_133
Genes (5): SDC2, MAPK3, MAP3K11, COX7A1, LAMC3

Column: ADVS-9999-e78208-s001.xlsx-Supplementary_Data_3-Unnamed_134
Genes (5): RAB5B, CRAT, NTRK1, COL4A6, ERBB2

Column: ADVS-9999-e78208-s001.xlsx-Supplementary_Data_3-Unnamed_135
Genes (5): LPAR1, INSRR, GNAL, PPM1A, RASA2

Column: ADVS-9999-e78208-s001.xlsx-Supplementary_Data_3-Unnamed_136
Genes (5): CACNA2D3, PTEN, SOS2, GNG13, EPO

Column: ADVS-9999-e78208-s001.xlsx-Supplementary_Data_3-Unnamed_137
Genes (5): INS, FGF9, MAP2K1, AKT3, RASSF5

Column: ADVS-9999-e78208-s001.xlsx-Supplementary_Data_3-Unnamed_138
Genes (5): CALML4, PHLPP2, PRR5, RAC3, NOS3

Column: ADVS-9999-e78208-s001.xlsx-Supplementary_Data_3-Unnamed_139
Genes (5): RALBP1, PDCD4, RELB, PIK3R2, GHR

Column: ADVS-9999-e78208-s001.xlsx-Supplementary_Data_4-Table_S4_list_of_K6-related_E3_ubiquitin_ligase
Genes (26): BRCA1, TRAF6, TRAF7, SMURF2, TRIM65, MARCHF5, HERC5, FBXO24, RNF144A, MARCHF7, MGRN1, TRIM21, FBXO7, STUB1, CBLC, TRIM15, PRKN, RNF14, PRPF19, TRAIP, RNF40, TRIM4, UBE4A, MID1, HUWE1, LRSAM1
